Paper: PMC4270438
Source: Rummagene, which extracts columns of genes from supplementary tables. Genes are given as human symbols even where the study used another organism, and not in the table's order.

Column: pgen.1004768.s013.xls-Notch1_targets_responsive_to_GSI_Fold-change_1_3-ETP_to_DN2
Caption: and **S2 Table**  List of NOTCH1-bound genes responding to GSI that are upregulated during thymocyte differentiation. Gene expression data from the Immgen project were collected. Listed are genes that increase by more than 1.3-fold at each transitional stage and exhibit NOTCH1-bound peaks within 2 kb of the transcription start sites [68]. Peaks that are common in 2 murine T-ALL cell lines were retained for this analysis. Provided in excel file.(XLS)  Click here for additional data file
Genes (12): BRIP1 PARS2 TUBB2A SENP8 DGCR8 PMEPA1 IL7R KCNK5 PRKCA RRS1 E2F6 LRP8

Column: pgen.1004768.s013.xls-Notch1_targets_responsive_to_GSI_Fold-change_1_3-DN2_to_DN3a
Genes (22): IGF1R TLE3 TAF1A CD27 DTX1 HES1 SEMA7A PRKCA GIMAP1 ZBTB9 MYC NR3C1 DENND2D PLAGL2 PMEPA1 DDB2 DIP2C PCDH19 ALG2 RFESD FGR BCL6

Column: pgen.1004768.s013.xls-Notch1_targets_responsive_to_GSI_Fold-change_1_3-DN3a_to_DN3b
Genes (37): PUS7L SPRYD4 DDX31 TUBB2A NLE1 AVEN POLR1A RRS1 BYSL SHQ1 UTP14A BRIP1 ZFP36 LARS2 DGCR8 METTL1 LRP8 SRFBP1 SLC29A1 IPO4 IFRD2 NAB1 RPS27L RRP15 KTI12 PPRC1 TNFRSF10B AEN GRPEL1 ESF1 POLR1G NOP14 GRWD1 PER2 PUS1 PIGW POP1

Column: pgen.1004768.s013.xls-Notch1_targets_responsive_to_GSI_Fold-change_1_3-DN3b_to_DN4
Genes (18): GIMAP7 GIMAP6 FAS SESN1 CD27 ZFP36 BIRC3 LYSMD3 GIMAP5 CYTIP ARHGEF3 DENND2D ZNF260 ABCA1 BCL6 CX3CR1 IL21R TUBB2A

Column: pgen.1004768.s013.xls-Notch1_targets_responsive_to_GSI_Fold-change_1_3-DN4_to_DP
Genes (24): BCHE IRS2 LRIG3 BCL6 ABCA1 BMP4 PPP1R15A MAFB PCBP3 TNRC6B CHRNA3 CPA4 GIMAP1 PDE10A SCN7A FAS AJAP1 SALL3 SEMA7A NKX2-5 SIRT1 YOD1 PCDH19 EN1

Column: pgen.1004768.s013.xls-Myc-bound_genes_Fold-change_1_3-ETP_to_DN2
Genes (311): NUSAP1 CYB5B TMC8 PAXIP1 CCNB1 EZH2 TFRC TSLIG1 RPA2 FASTKD3 SPATS2 BLVRA FEN1 AURKB DGKE CTDNEP1 XRCC5 LNX2 PPIL1 SLC27A1 HDAC2 ARHGAP11A RFWD3 MTO1 ANLN NEK2 TMEM131 BAG2 MRPL47 NUP85 SHMT1 LACTB2 VAT1 TUBD1 ABCF2 PFKFB3 PSAT1 DBR1 DEF8 CDCA5 TRIM59 PCYT1A YBX1 NUP35 THYN1 PSMD7 TAF12 E2F8 PFKP EEF1G CHEK1 REXO2 SOCS2 PPIA NUP93 RAB18 DCK PARP2 MRPL41 B3GNT2 RBKS COPS7B WDR55 RNPEP CNOT9 ABHD8 EXOSC1 PRR11 CDH1 NUP43 ASF1B RRS1 NUCKS1 ARHGDIA IL9R ALG8 TBL2 BCL11B TAS1R1 RTN4RL1 KIF2C LBR WDHD1 RRM1 KIF11 ADA SSNA1 MRPL49 TBC1D7 POLA2 PGM2 PA2G4 TUBB4B ESPL1 AACS HDAC3 LDLR METTL6 ZBED4 TOMM40 TMEM38A PDIA5 PRKAR2A NCBP2 ZNHIT1 DCTN6 NDC1 CKS1B TPX2 NUP133 PGK1 ZWILCH ANP32B INCENP E2F3 ATP1B1 PMM1 BOP1 DTL MAT2A BRIP1 L3MBTL2 LIG4 RPA1 SLC35E3 SLC25A10 SKP2 EME1 WEE1 POLD2 EPB41 DHCR24 GJA1 DUT RAD51C CCNE2 CENPP EIF5A ECSIT PGLS NOC4L MCM3 CXCR4 TFDP1 RANGAP1 DEPTOR CDCA3 GNL3L NUDCD2 STAG3 ANGPTL4 LRP8 PTPA RAD18 MASTL SNRPD1 ATAD2 MCM8 RAD9A ANKRD49 IRAG2 CENPQ MTHFD2 RAD23A GAPDH PSMD3 PRC1 DDX20 MXD3 CDCA7 NUDCD1 TK1 NASP EXO1 USP1 TDP1 NEFH RRM2 DHFR TTLL12 AAAS HIF3A CENPO CDT1 MYBL2 NDUFS5 KIF15 MCM7 SMC4 H4C14 NDUFV2 MCM5 FBXO5 UTP4 ZMPSTE24 AHCY E2F4 SLC16A1 KIF22 TMEM43 UCHL5 CENPM CALM3 AGPAT5 CENPU ARL6IP6 NUTF2 NCAPD2 MYH10 ACP5 TMEM129 UBE2T MRPS25 UNG POLH H2AX HIBADH ANKRD27 SPINT2 CHEK2 HNRNPLL SGO2 NCAPH2 RAD51AP1 SF3A2 NIPSNAP1 CNOT3 GTSE1 CAD PPIL3 MRPL58 SASS6 CDK10 UHRF1 MSH3 CDC20 NUP107 MED18 CEP78 DBF4 MRPL40 CKAP2L MOSPD3 FNTB RTEL1 MNS1 PASK RBBP5 RECQL4 TMEM69 CCNF LRRC20 TCOF1 TRIP13 BARD1 IFT80 SMN1 OGDH CBX5 ORC6 TACC3 SUV39H2 WDR18 TFB1M VAC14 MTBP HMMR MRPL32 UCK2 PMF1 PELP1 BLM BCL2 STAT3 BUB1B POLA1 MAD2L1BP MIS12 PDXP LIG1 KIF20A XRCC1 MCM4 RAB27A OIP5 CDCA8 RPL7A KCNK5 CBX3 GSTP1 H2BC14 RPN2 TAF6 ASPM IPO9 TUT1 ZCWPW1 AURKA ORC5 UBE2C CDKL3 LSS ACAT2 RAD54L MRPL18 TTF2 CHERP PIDD1 NUDT21 GEMIN6 KPNA2

Column: pgen.1004768.s013.xls-Myc-bound_genes_Fold-change_1_3-DN2_to_DN3a
Genes (243): SCD5 RELA VAMP1 LRRC24 TRAF4 HINT3 REPIN1 SPATS2 RNF25 ARV1 ST3GAL4 RPP38 TCOF1 PPP1R10 ARHGAP45 RNF167 PLA2G6 TESMIN LRCH4 ACAD10 DALRD3 SERAC1 STK25 CUL7 SLC12A6 APBA3 ZDHHC12 CYB561D2 NTN1 SMCR8 MCL1 HIBADH TAGAP GPSM3 KLC4 CRAT WDR41 SARAF SSBP4 NOTCH1 TCP11L2 KCNAB3 ID2 KYAT1 IMPDH1 GPKOW UCK2 PDRG1 OGT NPTX2 SHARPIN TERT BCL7B NOP53 JADE2 ZMYND10 VAV2 ZBTB43 XRCC4 ZNHIT1 ARHGAP1 TMEM131 TTLL12 SLC27A1 HSD17B8 SP2 TMEM38A HEMK1 CTSD PIGO ATG9A PBX2 E2F4 SURF1 CHCHD5 TCTA RNPEPL1 PPP1R15B ELK4 SLC9A8 MAFK SLC50A1 DGKE TRIM25 EAF1 BST2 VPS11 ABCB8 ARMC5 DGAT2 RMND5B TRAPPC5 RFESD ACVR2B DAPK3 MLXIP TMC6 SLC25A29 RABIF RNF41 EPB41 PICK1 FOXRED2 ALG2 ZC3H3 ID3 PLXDC1 WARS2 LDB1 FUBP3 SNAI3 PNPO TRIM46 IQCC GNG7 LEPROTL1 CRTC1 RAD52 SLX1B TBKBP1 AFMID SURF2 MAP4K2 GSTP1 CCDC18 NR1D1 LDLR CDK5RAP3 SLC39A3 RAB24 MOSPD3 PPP2R5B IFT80 GAA GTPBP2 XRCC6 TPRKB RPUSD4 CDKL3 SLC25A22 SREBF2 GMFG TK2 ITGA6 TRIM8 CLCN2 REXO4 ZGPAT GSTT2 SLC12A7 TMEM80 AGO3 RDH10 ZMAT3 LIG4 SDC1 TBXA2R ACOX3 RDH5 HS3ST3B1 MUS81 NIT1 ATP1B1 ARF3 DHCR24 PHOSPHO1 ACP5 UBL7 ABCC5 ELMO3 AKAP12 FCHSD1 CLK4 AGPAT1 THRA PNKD MXD4 RAB2B DEGS1 EXOC3L1 KMT2B RGS14 PTPN14 CISH SPRY1 ABCB6 TMC8 PRODH PCYT2 HSF1 ABHD11 UNC50 POFUT3 RAD9B ZFP1 MBTPS1 ARMC9 PATZ1 CIC YJU2B ZC3H12A CALCOCO1 SEC22C RNF5 MVD RABGGTA FADS6 NMNAT3 DQX1 MAP1LC3B CDH1 AUP1 SPINT2 CDS2 MIB2 RHBDF2 TRPC4AP CNTROB HIF3A MINK1 STAT1 MON1B CEP95 TBC1D17 MVK NME3 ZBTB37 CBX7 CACNB1 UBE2F SAMD4B SLC30A1 MAD2L1BP MPG NR3C1 TSC22D4 CCDC28A NGRN OCEL1 AP1M1 MAX ATXN7L2 BCL11B

Column: pgen.1004768.s013.xls-Myc-bound_genes_Fold-change_1_3-DN3a_to_DN3b
Genes (861): MRPS12 SLC25A39 MRPL15 WDR36 PHB2 DDX56 SRSF7 WDR31 DUS4L NSMAF NOL10 ARHGAP11A LSM4 CDC5L PTPN3 RPL31 CSE1L MRPL58 CBX3 GLRX5 MTHFD2 TUBB4B TMCO1 UQCRQ DDX31 KCNQ5 ORC6 PFDN2 AMPD2 IPO13 INTS10 FUS ATM PIDD1 NUP188 TIMM17A YBX1 SLC29A1 MRPS25 SLC19A1 BLVRA OPN3 PPID HDAC2 NUP85 FASTKD2 SYCE2 CCNB1 MYO1G STARD7 NBN FASTKD1 SHQ1 POLR3H PSMB4 DDX21 TAF15 CCDC116 POLR1F CHML CHCHD1 IPPK PRPF38A MYO5A PELP1 TRMT5 ASF1B TDP1 SEC23IP RBM14 POP4 ANAPC13 EXOSC1 NUSAP1 NUP54 NDUFB6 GAPDH NDUFS6 SNU13 RANBP2 TPX2 H2BC14 LSM2 ETF1 PSMA3 MCM4 SNRPC TKT TUBB GEMIN4 PTGES3 PCMT1 MRPL45 SAC3D1 PRKRIP1 CPSF3 TMED5 RANBP1 SLC16A1 RPUSD2 CIART GALK1 TSR2 ATP5IF1 ORC1 NEDD8 NOC3L RAD54L NDUFS1 KRR1 SLC35F2 NEFH GJA1 TFB2M NARS1 NME1 LRRC40 MRPS5 ALAD NIFK IMPDH2 RCC1 HSD17B12 LSM7 PCNA DYNC2I2 UBE2T RBM38 THOC1 PER2 DTL XPO1 MIS12 ACAD9 ADSL PPA1 UTP11 CANX CYCS TOMM70 NUCKS1 NOL7 DBR1 RPL22L1 PSPH EXOSC8 TIMM9 IFRD1 HMMR RCL1 NSUN2 NUP133 RAB18 TSR1 CTNNBL1 PPARGC1B PDSS1 PAICS PSMD7 RAB23 ASRGL1 CCDC18 BRIP1 COX7B PRKAR2A XPO5 DDX18 PRC1 RPL14 PWP1 PFKL TMEM97 TMEM14C HACD2 PTRH2 KIF11 PSAT1 RUVBL2 BID BRCA2 MYBL2 CD81 XRCC5 KIF18A EXO1 POLA1 RIOK2 KLHL12 PRR11 ATP5MK NOC4L MYO1C DENR CHCHD3 PIGW MRPL18 GTPBP10 ATP5F1B BOLA2 ALYREF PRPF19 PCGF6 NUDT9 BCAS2 CKAP2L PA2G4 ASNS RDM1 RHEB GUK1 NMD3 CDCA3 SPRED1 ANLN TNFAIP1 YBX3 NOL9 CKS1B GABPA RAD1 TXNDC9 KIF22 MUTYH POLR2F TOMM20 KIF2C TRA2A GEMIN5 RPS12 ST13 USP5 MRPL12 UTP6 MRPL40 MRPL41 BOP1 THOP1 METTL1 AMD1 RTEL1 REXO2 WDR46 EIF2B5 EPRS1 GSTCD TRIM59 WEE1 FABP5 TK1 SFPQ COX5A DNAJB1 PFKP DNAJC8 GART MECR NT5C3A NDUFB2 DNAJB4 SDHD NEK2 RAN ZC3H8 RPL7A ERH KPNA1 SENP3 RIPK3 DRG2 PDIA4 RSL1D1 PTP4A1 ATP5MG FEN1 SKP2 PGK1 GNL3 TTC27 LSG1 HSPA14 NRM CPSF1 MAP2K3 MRM3 THUMPD1 PPP1R7 NDUFV2 DIMT1 H2AX TMEM167A IPO7 RIOX2 RPP25 TOPORS FPGS MAPK6 E2F3 PSMC2 TFRC NDUFS5 MIX23 SYPL1 PCYT1A DDX20 AK2 NUDCD1 BCLAF1 RAD50 FTSJ3 ARMC1 NUP35 MCM7 ELP1 RRN3 CNIH4 H4C14 TPP2 SRRM1 ERCC1 SLC7A6 MRPL34 SRFBP1 ZRANB2 AARS1 YARS1 FTSJ1 HIRA PSMB3 PNPT1 IPO9 SRM CENPU NUTF2 MRPL13 ADK HDLBP CKS2 MPHOSPH10 PMM1 ESPL1 PTGES2 CEP78 IFRD2 PRMT5 IPO11 PRPF40A GTF3C4 SEH1L SLC25A25 STRAP STT3A NPM3 ATP5PO SHMT2 TXNL1 SLC39A10 DUT MRPS18A RRM2 PGAM1 PASK MRPL37 YWHAE NUDCD2 LAS1L CENPM VDAC1 BCAP29 AURKB COPS6 RPS29 AHCY PABPC1 KMT5A COQ5 MTBP UNG RPS20 USP14 IL9R MASTL FASTKD4 RPP30 PHF5A KIF15 ANP32A TARS1 VAC14 MIF CDCA5 CHEK2 GRWD1 SAP18 CENPL HSP90B1 ZCWPW1 AFG2A TBL3 PTCD3 RAD18 UMPS PSMC3 NMRAL1 BZW2 POLR2H MED18 PTCD2 RPL13 NUP43 LRP8 SLC25A3 NEK4 KIF20A RFWD3 GMPS MLLT1 EID1 CLNS1A SLC2A3 DCTD BANF1 TSNAX ADA TINF2 PFDN6 ACSL3 PARG NIF3L1 PRDX1 NAT10 VPS29 AATF NANP MAOA POLH STOML2 DHFR NUP155 SRSF1 TRMT10A SUZ12 GMNN ACSL5 EXOSC4 ASPM RPA2 HSPD1 SERBP1 WDR12 CCNF TRIP13 EZH2 RPL22 SMYD4 POLE3 DARS2 NIP7 EIF2S1 TCOF1 TIMM8B SF3B3 YARS2 WDR3 RRS1 B3GALT6 KPNA2 ECD SDAD1 TOMM40 TUBGCP2 ABHD14A NUCLEOLIN ENO1 CDCA8 HSPE1 PSMD13 CCNT1 NDUFA1 TACC3 SEPHS2 TRAP1 NDUFA10 MRPL3 PPAN CAD INCENP ING5 KIN ERCC8 IARS1 SF3A1 PITRM1 PTMA NME6 PCBP1 CCT4 CHEK1 MORF4L2 PMF1 KPNB1 TCP1 NLE1 ATAD3A HDGF IFIT2 PRMT7 METAP2 QTRT2 SNX5 EXOSC2 DHX9 NUFIP1 CENPP IMP3 FLNB NVL PRPF31 NAA38 CDK4 SMYD5 ITPA LSS SMN1 SF3A2 RPL35 TTF2 POLR2I ELAC2 MRPL20 UCHL5 ZWILCH TNPO3 MAGOH PPIL3 CCT3 SRPK1 SLC25A5 HSPA4 PSME3 RPS13 GTPBP4 MRPL36 RPS8 SLC25A32 GTF2H5 TPR BCAT1 NOLC1 SNRPD3 SLC3A2 TOP3A TBC1D7 MNS1 EEF1G WDR18 CALR YIF1B NUP50 EHD4 ATIC SF3B5 UCHL3 ATAD2 FNTB SASS6 RPP40 CCT6A THOC6 POP1 EEF1E1 NOL11 USP1 MRPL2 PSMA5 EIF5A NUDT21 PSMB2 DHPS SGO2 PAXIP1 HINT1 NCAPH2 SLC20A1 WDR55 PSMC5 TBL2 RECQL4 RRM1 ID3 MCM3 NUP93 NDC1 ALG8 SHMT1 BARD1 GLA ZC3HAV1 MRPL47 CYC1 LACTB2 RPS21 PRMT1 RBM3 KIFC1 RPS27A RPS27L ZNRD2 SRSF2 TIMM23 TIMM50 GRPEL1 SOD2 PARP1 EME1 PSMA7 IFI30 COX10 SLC25A10 MLH1 FASN YME1L1 TMEM69 POLD2 SUV39H2 MRPS27 UBE3A BUB1B RPS18 UTP18 DOHH MYG1 NASP CCDC86 ARPC5L CLPB AFG3L2 CKAP2 KYAT3 MRPS15 SNRPA1 RPL15 INTS7 L3MBTL2 SETD3 NEK6 ZMYND19 GSPT1 EIF5B AAAS LMBRD2 RNMT SDF2L1 CRLS1 GNL2 RTN4IP1 TMEM147 CENPO GTSE1 PKM CHCHD4 BCCIP SLC35A4 NUBP2 RPL39 TOP2A UTP4 VPS35 THYN1 ATP5MC1 MTHFD1 SFXN1 ABCE1 ATP5F1E MCPH1 HSP90AA1 POLA2 PPP1R14B MRPL50 CLPP TCERG1 PRPS1 LRRC59 OIP5 SLC35B1 CETN3 SPATS2 RPA1 EIF5 CDC20 RWDD1 DBI H4C16 ABCF2 DDX39A COX5B RPS17 NCAPD2 KCTD5 MATR3 PUS1 ANGPTL4 LIG1 BUD23 GOT2 GMFB PITPNB ALMS1 PNN DCLRE1B EFTUD2 BAG5 RBM34 ECSIT RPS25 RNPS1 LTV1 WDR74 RUVBL1 SNRPD2 JAGN1 NPM1 SUMO2 NUP88 MRPL1 ODC1 ADH5 TFDP1 THUMPD3 GGA2 RMI1 LRRC20 EED XPO4 WDHD1 PSRC1 ARL6IP6 NCBP2 NUDT5 CTDP1 MRE11 DBF4 TOMM7 EIF4A1 CEP57 SRP19 TGFBRAP1 RPS6KB1 E2F8 MRPS18B GCSH KARS1 GATAD2A CNOT9 SNRPG EEF1D RAD51AP1 SRD5A1 CTPS1 LDHA SLC19A2 RTCA TXN ATPAF2 SNRPD1 RBM8A CEBPZ POLR1G ANP32B CBX5 BYSL SLC7A5 POLR2J RPS4X POLR2B EIF2S2 RPN2 WDR75 ARMC8 ACY1 ACTR6 PYCR2 PPIL1 ATP5PB COPS2 CCT5 CHD1L PIK3CB RAD23B HYOU1 MIPEP NUP107 UTP14A KLHDC4 PSMA2 SET GTF2F2 TMEM109 COX8A GOT1 CENPQ MRPS28 DNAJC2 STMN1 MCM6 TOP1 GEMIN6 CDT1 HK2 MXD3 MRPL54 RCBTB1 COPS5 MID1IP1 CCT8 PPIA UBE2C CFDP1 HIRIP3 NDUFA5 ALDH18A1 C1QBP RPL37 AURKA CCNE2 KCTD9 CCT7 UTP15 TCEA1 SARS2 FOXN2 MYBBP1A EBNA1BP2 RAD51C DHX33 FBL OGFOD1 PSMA6 BLM EWSR1 HTRA2 PIK3R2 UBLCP1 TRMT10C CYP20A1 RANGAP1 MCM8 GNL3L XRCC1 HNRNPLL SMC1A FBXO5 ATF4 BAG2 NME2 PHB1 PARP2 RBMX MCM5 MRPL51 NT5C SENP5

Column: pgen.1004768.s013.xls-Myc-bound_genes_Fold-change_1_3-DN3b_to_DN4
Genes (67): RAP2A E2F8 GDAP2 DUSP6 CLK4 CD37 IRAG2 TCP11L2 ARHGAP45 RHOF NUB1 DCK CCNG1 CCDC28A SLC50A1 TMC8 CD81 RNF167 ATP1B1 CD52 SERINC1 CKB GLUL DNAJB4 CITED2 STAT1 GALNT4 MXD4 SLC43A2 PIK3CB MNS1 VAMP1 ACP5 S100A13 ZNF260 MLLT11 CALCOCO1 ID2 XRCC4 IFIT2 GSTA4 DOK2 MAPRE2 MLLT6 BCL2L11 TAGAP TSC22D4 GIMAP5 KLF7 MAP1LC3B NFKBIZ AKAP12 ABCC5 NTN1 ARL10 SLC35F5 ENO3 ID3 MCL1 WDFY2 MKRN1 RMND5A MANBA CHMP1B SNX4 RASL11B RGS14

Column: pgen.1004768.s013.xls-Myc-bound_genes_Fold-change_1_3-DN4_to_DP
Genes (256): CBX7 OCEL1 GNG3 SLC12A8 OSR2 DUSP18 PDE4A GPR150 NTN1 LNPEP CTNNA3 ZC3H10 RGS9BP RPL12 ATG9A IGSF9 PTEN MYL7 DEF6 NCAM1 COG8 USPL1 SCRT1 PPP1R3B YAP1 FRS3 RGS14 SEC61G PLCXD1 COQ8B APOM B4GALT7 GDF3 SLC44A4 ADAMTS4 KCNK1 RDH5 STK36 RBM4 PCNX3 NDUFB5 GAMT MYCL DDX54 COQ8A ICAM5 ADRB3 TOM1L1 FBXO27 ACOX3 DDAH1 TMEM80 TMED1 NUTM1 NAT8 GRB7 TAC4 GPSM3 GPD2 RASEF NID2 EPC1 MEST AKAP12 LTC4S OGT DIXDC1 RIN1 DRC5 ETV2 ZNF148 ARHGAP45 GPC3 SLC18A3 NTRK2 CCDC87 RND2 SLC43A2 REEP6 SERTAD2 JAG2 ARRDC5 SLC6A15 KLF13 CD52 INHA GMFG MXD4 CREB1 FAHD2A SYNGR3 NRXN2 SLC12A6 STK31 RMND5A ZFP3 INSM1 ELMO3 CALCOCO1 TIGD5 PLXDC1 TTC32 RAB30 TBXA2R CACNB1 PCDHGA12 WDFY2 PNPLA7 GAL3ST4 B3GNT7 TMEM79 TEX22 RAI1 PIP5K1B GCK AJUBA MDH1B TKFC ABCC5 RBM12B HYAL2 RAB25 SULT4A1 HS2ST1 TMEM88 CFI VARS2 RGS20 CDKN2D TMEM38A ETNK2 TK2 SOCS2 FZD8 PATZ1 SLC39A3 MCF2L CCNL2 PHOSPHO1 LIPE KCNN2 MAP4K2 TBC1D2 TLE6 KLF7 KHDRBS1 IMPDH1 SLBP VAV2 GPR176 CEP95 DGKE WDFY1 FADS6 ZMYND12 BCL11B FN1 TCP11L2 KCNJ14 IQCC RAB34 SARAF CTBP2 ATF7IP MLC1 P3H3 KLF5 CARF CHCHD5 EDA2R NUPR1 CXCL12 NXPH1 MTUS1 PHOX2B UTF1 PBX2 SFRP4 BACH1 AMH DST TRIM8 LGR6 KBTBD3 GALK2 SP1 KMT5B RTN4RL1 MYO10 ZMYND15 ZFP2 VAMP1 HSPA1L FGF8 ARF6 LEAP2 STT3B ZFYVE16 DEDD2 GAD2 CAMK1D PAX5 SLC39A13 ELOVL4 ASCL2 LRRC25 EGLN2 STK25 TNFRSF19 CPT1C ZBTB44 KCNU1 DLX4 GJB4 KCTD11 RNPEPL1 CBR3 RGL1 TSGA10 MAP3K6 ASB15 PAWR NFATC4 MAPK8IP3 BIRC2 ITGA6 CLDN6 PTPN14 WAPL HYAL1 TMC8 RLBP1 PDK1 ST8SIA1 PIP5KL1 SRP19 IFITM5 AMT EPM2AIP1 ADCY4 ELAVL3 STC2 GPR139 DOK4 TSSK6 SDC1 CYGB DDX25 PLTP GALNT4 BOK LIG4 SPATA17 DNAJB4 SLC23A2 EXOC3L1
